Paper: PMC11688287
Source: Rummagene, which extracts columns of genes from supplementary tables. Genes are given as human symbols even where the study used another organism, and not in the table's order.

Column: Data_Sheet_1.pdf-2-Antibody
Genes (7): METTL3, MX1, OAS3, ALKBH5, WTAP, IFIT3, FTO
